Paper: PMC11345674 (part 3 of 5)
Gene lists read by software from the paper's tables and supplementary files (Rummagene). Names were converted to human gene symbols, whatever the organism studied; row order is not kept.

Column: crc-23-0493_supplementary_table_5_suppst5.pdf-176-Unnamed_0; crc-23-0493_supplementary_table_5_suppst5.pdf-177-Unnamed_0
Genes (66): ACP2, AGO4, ANKRD16, ANO3, BTF3L4, CABLES1, CCNH, CDC73, CDCA8, CFHR4, CMPK2, CYP2J2, DAGLA, DDB2, DOCK2, DSC1, DSC2, DSC3, DSG1, DSG3, ELP2, EMP1, FBH1, FHOD3, FST, GNL2, GRHL1, HOOK1, HRH4, IAH1, IL15RA, IL6ST, KCTD1, KIDINS220, KLRD1, LDHA, LPIN1, LRP4, MYCN, NARS1, NAV1, PHC2, PIWIL4, PRPF38A, PUM1, RAB33A, RBM17, RBMX2, RELCH, RERG, RNF138, ROCK2, RPS15A, RSAD2, RTL8C, SAA2, SLC35D4, SLC38A2, SPOCD1, STK26, TIMM17A, TPGS2, TUT4, USP26, YARS1, YWHAQ

Column: crc-23-0493_supplementary_table_5_suppst5.pdf-178-Unnamed_0; crc-23-0493_supplementary_table_5_suppst5.pdf-179-Unnamed_0
Genes (67): ACRV1, ADAM19, AGTPBP1, ANXA1, APC, APLNR, ARGLU1, ARHGAP32, BICDL1, BIVM, C5AR2, C9orf40, CARS2, CCDC146, CCNJL, CD36, CEMIP2, CLOCK, COL4A2, CTSL, DHX34, DMTF1, DZIP1, ERCC5, ETS1, FADS2, FBXO21, GARIN1B, GGACT, GOLM1, HAVCR2, HILPDA, HRK, ISCA1, KLB, MSI1, NAA35, NREP, OASL, OSTF1, P2RX4, PDGFRA, PNPLA8, POGLUT2, PSAT1, RFK, RINT1, RNFT2, SLC37A2, SLC43A3, SRPK2, STT3A, TAOK3, TBX3, TCN1, TIMM10, TMED7, TMEM165, TMEM243, TMEM258, TMEM60, TPP2, TRAFD1, UBAC2, UBQLN1, USP30, WDR36

Column: crc-23-0493_supplementary_table_5_suppst5.pdf-180-Unnamed_0; crc-23-0493_supplementary_table_5_suppst5.pdf-181-Unnamed_0
Genes (67): ACVR1B, ADGRB3, AFG1L, AGAP2, AHI1, AKIRIN2, ANKRD6, ATP5MC2, AVIL, B4GALNT1, BLOC1S1, CAPRIN1, CD164, CD63, CDK4, CEP162, CGA, COQ10A, DNAJC14, EHF, ELF5, ESPL1, FAIM2, FAM186B, GDF11, GLS2, HEY2, HNRNPA1, HTR1B, ITGA7, KCNH3, KCP, KHDC1, KRT7, LCA5, LMO2, LTV1, MAP3K7, MAP7, MDFIC, MICAL1, MTO1, NAT10, NHSL1, NMBR, NT5E, ORC3, OS9, PAN2, PHF21A, PKIB, PRPH, PRR5L, PRRG4, RDH5, REPS1, SMPD2, SNX14, STX11, SYNCRIP, TEC, TES, TESPA1, TFCP2, TROAP, TSPAN31, ZC3H10

Column: crc-23-0493_supplementary_table_5_suppst5.pdf-182-Unnamed_0; crc-23-0493_supplementary_table_5_suppst5.pdf-183-Unnamed_0
Genes (67): ABCB10, ARMC9, BCO1, CAB39, CCDC102A, CCDC142, CCT7, CEP350, CHST5, COG2, COX5B, CPM, CYP27A1, DHX9, DNAJB2, DOCK10, DYNC1LI2, DYSF, EDAR, EGLN1, EIF4E2, FBXL8, FHOD1, GCC2, GLUL, GNS, ITM2C, KCNK1, KCNMB4, KIAA0513, KIAA1614, KLHL36, LAMC1, MDM2, MPHOSPH6, MRPL44, MRPS9, NIBAN1, NPL, NTPCR, PAX3, PCNX2, PIGC, PRADC1, RAB11FIP5, RC3H1, REV1, RNASEL, SEMA4F, SERPINE2, SLC19A3, SLC67A2, SLC9A5, SMYD5, SP110, STX6, TAF5L, TGFBRAP1, TMBIM1, TMEM127, TSGA10, TSLIG2, TTLL4, URB2, USP15, USP37, WNT10A

Column: crc-23-0493_supplementary_table_5_suppst5.pdf-184-Unnamed_0; crc-23-0493_supplementary_table_5_suppst5.pdf-185-Unnamed_0
Genes (66): ABHD17C, ALDH1L2, ALPK3, ANKRD36, APPL2, ARHGEF4, BORA, BZW2, C7orf25, CCM2, CHST12, CIDEB, CKAP2, CKAP4, COG3, DBNL, DDX56, DGKB, DRAM1, EDNRB, EPC2, FASTKD4, FLNB, GPNMB, HUS1, IGF2BP3, IL6, IREB2, ISCU, ITM2B, KDELR2, LCP1, LMO7, LRCH1, MED4, MTHFS, MYO1G, NACAD, NEK3, NUDT15, NUP42, PHF11, PLXNC1, PWP1, RAC1, RAPGEF5, RCBTB1, RCBTB2, RNASEH2B, SCEL, SCRN1, SCYL2, SETDB2, SLC41A2, SPRY2, SUCLA2, TBC1D4, THSD1, TNS3, TTC5, TTYH3, VILL, VPS36, WASHC4, ZDHHC4, ZFHX2

Column: crc-23-0493_supplementary_table_5_suppst5.pdf-186-Unnamed_0; crc-23-0493_supplementary_table_5_suppst5.pdf-187-Unnamed_0
Genes (65): ABI1, ACTL6A, BIN1, BLK, BRIP1, C9orf78, CALCOCO2, CDK9, CIB2, DAB2IP, DCAF7, DNAJC1, ECPAS, EPRS1, GALNT5, GATA4, GYPC, HLX, HS6ST1, IL1RN, IL36B, IL36G, IL36RN, IMP4, KAT7, KCTD3, KLF4, LIMD2, LRRC8A, MRPL47, MYCBPAP, NDUFB5, NIBAN2, NIPSNAP3A, NMT1, ODF2, RALGPS1, RPS6KC1, RSAD1, RTP4, SAP130, SCN2A, SKIL, SLC2A8, SMC2, SMPD4, SRSF1, STAM, STXBP1, TACO1, TANK, TEX2, TM6SF1, TMOD1, TOR1A, TOR1B, TRA2B, TXN, UGGT1, VEZF1, VMA22, VPS45, WDR33, YME1L1, ZNG1B

Column: crc-23-0493_supplementary_table_5_suppst5.pdf-188-Unnamed_0; crc-23-0493_supplementary_table_5_suppst5.pdf-189-Unnamed_0
Genes (66): ALDH1B1, ANP32B, APTX, ARHGEF39, ARPC5L, ATP6V1G1, BAAT, CD72, CDK5RAP2, CMTR1, CNPY3, CTSV, DCTN3, DENND4C, DERL1, DMAC1, DMRT1, DNAJB5, DPM2, DSCC1, ENPP2, FOXP4, FPGS, GABBR2, GARNL3, GMPR, GOLGA1, GRHPR, HINT2, IL11RA, KIF13A, KLC4, MRPL50, MYC, NCBP1, PDCL, PIM1, PLAA, POLR1E, PPIL1, PRPF4, PSMB7, RABEPK, RANBP6, RNF38, RPL35, RPS6, SLC31A1, SLC31A2, SPAG8, STX17, TEX10, TFAP2A, TLN1, TLR4, TMEM8B, TRMO, TSTD2, UBAP2, USP20, WDR38, XPA, YIPF3, ZFP37, ZNF189, ZSCAN9

Column: crc-23-0493_supplementary_table_5_suppst5.pdf-190-Unnamed_0; crc-23-0493_supplementary_table_5_suppst5.pdf-191-Unnamed_0
Genes (66): ANKRD42, ARRB1, ATAT1, BPHL, BUD13, C6orf52, CCDC90B, CFAP300, CPEB2, CREBZF, DCUN1D5, DDX60, FAM8A1, FCHSD2, FGFBP1, FHDC1, FLOT1, FOXF2, FRS3, GCM1, GGH, HMGA1, IER3, IL18BP, KIAA0319, LRRC1, LRRC32, MGARP, MRPL15, MTCH1, MYO7A, NARS2, NEK1, NRM, NUMA1, PGBD1, PI15, PRCP, RAB30, RIPK1, RNF121, RNF144B, SDCBP, SLC22A23, SLC37A4, SLCO5A1, SORL1, SULF1, SYTL2, TAF8, TCF19, TGS1, THAP12, TJAP1, TLR2, TMEM14B, TMEM63B, TMPRSS4, TPMT, TRIM29, TRPC6, TUBB2A, TUBB2B, UQCC2, VARS2, YAP1

Column: crc-23-0493_supplementary_table_5_suppst5.pdf-192-Unnamed_0; crc-23-0493_supplementary_table_5_suppst5.pdf-193-Unnamed_0
Genes (66): ADAM10, ADCY3, ALKBH8, ARHGAP20, ARHGAP29, BCAR3, BRDT, CASP1, CFAP68, CGREF1, CLCA2, CTDSPL2, DBT, DUOX1, FDX1, FNBP1L, GCHFR, GCOM1, GIPC2, GTF2B, HADHB, HAUS2, IFI44, IFI44L, IFT172, ITPKA, KHK, KIF23, KNL1, KYAT3, LRRC49, MAP2K5, MAPKBP1, MMP13, NDUFAF1, NUSAP1, PAK6, PAQR5, PARP6, PLCB2, POU2F3, PPM1B, PPP2R1B, RABGGTB, RDX, RMDN3, RPLP1, RSL24D1, RTCA, RTF1, SELENOI, SEMA6D, SLC44A5, SLTM, SMAD6, SPTBN5, SQOR, STRA6, THBS1, TMEM62, TMPRSS13, TTLL7, TUBGCP4, UACA, UNC13C, ZNF280D

Column: crc-23-0493_supplementary_table_5_suppst5.pdf-194-Unnamed_0; crc-23-0493_supplementary_table_5_suppst5.pdf-195-Unnamed_0
Genes (66): ACTR1A, ACTR2, ADAMTS14, ANXA7, AOX1, ASCC1, ASNSD1, ATAD1, ATIC, ATRAID, BARD1, BTBD16, CALHM2, CARF, CDK15, CENPO, CEP55, CH25H, CIRSR, CUZD1, CYP1B1, CYP2C8, CYP2C9, DBR1, DNA2, DNAJC13, DTNB, DUSP5, DYNC2LI1, EMILIN1, ENTPD1, EXOC6, FAM149B1, FASTKD1, FBXO11, GPR87, HECW2, IDH1, ITPRID2, KIF11, KIF20B, LOXL4, LRPPRC, MDH1B, METTL5, MYOF, MYPN, NAB1, OLA1, PLCE1, PNPT1, PPIG, PREB, PREPL, RAB1A, RPS24, SLC5A6, SLC68A1, SMARCAL1, SSB, STAMBPL1, STAT4, TACC2, TET1, THUMPD2, ZNF365

Column: crc-23-0493_supplementary_table_5_suppst5.pdf-196-Unnamed_0; crc-23-0493_supplementary_table_5_suppst5.pdf-197-Unnamed_0
Genes (66): ABI2, ANXA3, AP1AR, APH1B, ARHGAP24, BBS7, BLTP1, BMP2K, BMPR1B, CASP6, CCNG2, CDKL2, CENPE, CNOT6L, COPS4, COX17, CXCL9, ENPEP, FAM117B, FAM13A, FGF5, FRAS1, G3BP2, GLCE, GPAT3, GSTCD, HERC3, HERC5, HERC6, HNRNPD, INTS12, INTS14, ITGAV, LARP1B, MNS1, NAAA, NDST4, NUP54, PARP16, PARP9, PCDH10, PDE5A, PPA2, PPCDC, PRDM5, PRKG2, RAP1GDS1, RASGEF1B, SCARB2, SEC31A, SECISBP2L, SEMA7A, SENP7, SHF, SHROOM3, SLC35A5, SLC40A1, SLC49A4, SPPL2A, TMOD3, TRPC3, UBL7, USO1, USP8, WDR12, ZGRF1

Column: crc-23-0493_supplementary_table_5_suppst5.pdf-198-Unnamed_0; crc-23-0493_supplementary_table_5_suppst5.pdf-199-Unnamed_0
Genes (64): AEBP2, ALG10, AMDHD1, AMIGO2, ASCL1, B4GALNT3, C1RL, CLSTN3, COL2A1, CPNE8, DUSP6, EGF, ERP27, ETFBKMT, ETNK1, ETV6, FAABTP, FBN2, FGD4, GAS2L3, GLIPR1, GUCD1, HADH, INHBE, KIF21A, KLRG1, LLPH, LRIG3, LUM, MAPK8IP3, MMAB, MTTP, NDUFA9, NEDD1, PAPSS1, PARVG, PEX5, PHLDA1, PIK3C2G, POC1B, PPP3CA, PRICKLE1, PTPRQ, RGS3, RITA1, RNF185, SCAF11, SDSL, SEC24B, SINHCAF, SLC15A4, SLC38A4, SLC39A8, SNRPF, SYCP3, TAPBPL, TDG, TMEM117, TMEM132B, TMTC3, TPH2, VAMP1, YARS2, ZCRB1

Column: crc-23-0493_supplementary_table_5_suppst5.pdf-200-Unnamed_0; crc-23-0493_supplementary_table_5_suppst5.pdf-201-Unnamed_0
Genes (65): ABHD13, ACVRL1, ANKRD52, ARMH4, BRCA2, CBLN3, CDH24, CERS5, CSAD, CUL4A, DENR, DHH, DIAPH3, ESD, ESYT1, FAM222A, FITM1, FRMD6, GALNT6, GIT2, GLTP, GRTP1, ITGB7, KANSL2, KRT71, LMBR1L, LNX2, MAP3K12, MBNL2, MDGA2, MORN3, MTMR6, N4BP2L1, NAA30, NABP2, NUP58, PDX1, RAB20, RB1, RBM26, RDH16, REM2, RHOF, RNF113B, SBNO1, SETD1B, SLAIN1, SLC38A6, SLC39A5, SLC46A3, SLC7A1, SMARCC2, SSTR1, SUOX, SYT16, TARBP2, TCHP, TMBIM6, TMX1, TSSK4, VPS33A, VPS37B, WDFY2, ZIC5, ZNF740

Column: crc-23-0493_supplementary_table_5_suppst5.pdf-202-Unnamed_0; crc-23-0493_supplementary_table_5_suppst5.pdf-203-Unnamed_0
Genes (67): ADAM21, ADAMTS17, AK7, ANP32A, ARRDC4, BAHD1, BBS4, BCL2A1, BNIP2, CDAN1, CELF6, CLBA1, COMMD4, CYP11A1, CYP1A1, DCAF5, DISP2, DNAJA4, DUOX2, DUOXA1, EFCAB11, ESR2, ETFA, FBLN5, GCNT3, GPR65, GTF2A2, HMG20A, IGF1R, JDP2, KCNH5, LINS1, LYSMD2, MAN2C1, MFAP1, NCOA2, NEIL1, NIPA2, PCSK6, PIF1, PML, PSTPIP1, PTGR2, RAB15, RDH12, SCAMP2, SCAPER, SERF2, SKIC8, SLC12A6, SLC24A4, SLC27A2, SORD, SRP14, STON2, TCF12, TLE3, TLNRD1, TPM1, TSPAN3, UBE2Q2, ULK3, USP3, WARS1, WDR20, WDR89, ZSCAN29

Column: crc-23-0493_supplementary_table_5_suppst5.pdf-204-Unnamed_0; crc-23-0493_supplementary_table_5_suppst5.pdf-205-Unnamed_0
Genes (67): ABHD2, ARHGAP17, ARMC5, CDH13, CDR2, CHST4, CMTM2, CMTM3, COPS3, CPNE2, CRTC3, CYP1A2, DEF8, DET1, DHX38, DRC4, EFL1, FANCI, FTO, FURIN, GALNS, GCSH, GLYR1, HAPLN3, IQGAP1, IRF8, KATNB1, KIFC3, MAP1LC3B, MARVELD3, MBTPS1, MCTP2, MEAK7, MED9, MFGE8, MYLK3, NCOR1, NDUFB10, NKD1, NLRC5, NOL3, NUDT7, OSGIN1, PARN, PDPK1, PMM2, POLG, RHCG, RHOT2, RPL3L, RPS2, RUSF1, SEC11A, SH3GL3, SLC5A2, TCF25, TGFB1I1, TICRR, TIGD7, TXNL4B, UNC45A, UQCRC2, WDR93, ZCCHC14, ZFHX3, ZNF710, ZSCAN32

Column: crc-23-0493_supplementary_table_5_suppst5.pdf-206-Unnamed_0; crc-23-0493_supplementary_table_5_suppst5.pdf-207-Unnamed_0
Genes (67): ABCA8, AFG3L2, ANAPC11, ARHGDIA, ARRB2, ARSG, ASGR1, BCAS3, C18orf21, CARD14, CCDC40, CHCT1, CLTC, CSNK1D, CTRL, EIF4A3, ESCO1, G6PC3, GALNT1, GAREM1, GATA6, GFOD2, GID4, GNAL, GREB1L, IMPA2, KSR1, LRRC46, MEP1B, MINK1, MTNAP1, MYOCD, NOB1, NPC1, NPEPPS, OSBPL1A, PCTP, PELP1, PIK3R5, PRELID3A, PRPSAP2, PTRH2, RAB40B, RANBP10, RMC1, RPRD1A, SAT2, SCRN2, SGSM2, SLC14A1, SLC16A3, SLC25A52, SLC39A6, SS18, SSH2, TAF4B, TBCD, TMC6, TOB1, TOM1L1, TP53, TTYH2, UTP4, VPS53, WRAP53, ZMYND15, ZNF287

Column: crc-23-0493_supplementary_table_5_suppst5.pdf-208-Unnamed_0; crc-23-0493_supplementary_table_5_suppst5.pdf-209-Unnamed_0
Genes (66): APP, ARK2C, BRD4, CACNA1A, CBLN2, CBX4, CBX8, CCDC97, CEP131, COL6A1, COL6A2, DOP1B, DPP9, DUS3L, DYM, ELAC1, ERBB2, FBXO15, FEM1A, FKBP10, FN3KRP, FOXK2, GRB7, HUNK, IFITM3, IFNAR1, IGFBP4, MAPK4, MBD1, MIEN1, MISP3, MVB12A, NARF, NFIC, NT5C3B, P3H4, PFKL, PGGHG, PLPP2, PMAIP1, PNMT, PRDM15, RETREG3, RNF157, RPTOR, SAMD1, SCYL1, SECTM1, SH3GL1, SIK1, SIRT3, SLC39A3, SMAD4, SOD1, TMEM50B, TMEM91, TNFRSF11A, TPGS1, TRIM65, TRPM2, TXNL4A, VAV1, WDR45B, ZCCHC2, ZFP14, ZNF750

Column: crc-23-0493_supplementary_table_5_suppst5.pdf-210-Unnamed_0; crc-23-0493_supplementary_table_5_suppst5.pdf-211-Unnamed_0
Genes (67): ADAMTS10, AKT1, ARHGEF19, AZIN2, BCL10, C1orf216, CACNG8, CAPN10, CARM1, CBLC, CCN1, CFAP74, CNKSR1, CTU1, EFHD2, EMP3, EPHA2, ERVK3-1, EVA1B, EVI5L, FHAD1, GARIN5A, GEMIN7, GPN2, HSPG2, IL19, IL22RA1, ITGB3BP, KIAA0319L, LMTK3, MAP3K6, MYO1F, MYOM3, NBPF3, NOSIP, NTN5, PADI1, PADI3, PEX14, PGD, PIGK, PLK4, PRDM16, PRKACB, PSMB6, RCN3, RERE, RNPEPL1, RPL11, RPL13A, RPS11, RPS8, SAE1, SERBP1, SH3BGRL3, SLC2A5, SLC47A1, SYTL1, TIMM29, TINAGL1, URB1, WDTC1, WTIP, ZNF473, ZNF593, ZNF614, ZNF787

Column: crc-23-0493_supplementary_table_5_suppst5.pdf-212-Unnamed_0; crc-23-0493_supplementary_table_5_suppst5.pdf-213-Unnamed_0
Genes (65): ABL2, ADCY10, ALDH9A1, ATP1B1, BEST4, C1orf162, CASQ1, CD53, CELSR2, CRABP2, CREG1, CYP4B1, DCAF6, F13B, FCGR2A, FCRL5, FNDC7, GPA33, GPR161, HDGF, HMCN1, IGSF3, ILDR2, ISG20L2, ITGA10, KIF2C, LHX9, LMO4, LYPLAL1, MAEL, METTL25B, MGST3, MOB3C, MPC2, MRPL24, MTF2, NECTIN4, NME7, NUF2, PFDN2, PIGM, POGK, POU2F1, PPOX, PRCC, PRUNE1, PSMA5, PTPRF, RGL1, RGS16, RGS5, RORC, SDHC, SLC44A3, STRIP1, TBX19, TIPRL, TMCO1, TOR1AIP1, UCK2, UFC1, USP21, XCL1, XPR1, ZNF697

Column: crc-23-0493_supplementary_table_5_suppst5.pdf-214-Unnamed_0; crc-23-0493_supplementary_table_5_suppst5.pdf-215-Unnamed_0
Genes (66): ACTA1, ADAM15, ADAMTSL4, ANP32E, ANXA9, ARNT, ATP8B2, C1orf56, CERS2, CGN, CREB3L4, CTSK, DTL, DUSP10, DYRK3, ECM1, EFNA3, EIF2D, ENSA, FLG, FSAF1, GABPB2, GATAD2B, GOLPH3L, HAX1, HCN3, HHIPL2, HORMAD1, ILF2, INTS3, INTS7, JTB, KCNH1, KCNN3, LTAP1, MCL1, MINDY1, MRPL9, NUP210L, OAZ3, PI4KB, PIP5K1A, POGZ, RAB13, RFX5, RIT1, S100A7, S100A8, SEMA6C, SETDB1, SF3B4, SLC27A3, SLC39A1, SMYD2, SNAPIN, SNX27, SUSD4, SYT14, TAF1A, TARS2, TP53BP2, TPM3, TUFT1, UBAP2L, VASH2, ZNF687

Column: crc-23-0493_supplementary_table_5_suppst5.pdf-216-Unnamed_0; crc-23-0493_supplementary_table_5_suppst5.pdf-217-Unnamed_0
Genes (67): ABHD1, ACP1, ARF1, ARL8A, ASXL2, ATP6V1C2, C1orf35, CALM2, CAMKMT, CDC42BPA, CEP170, CHAC2, CIAO1, CNIH3, CNIH4, DEGS1, DQX1, DUSP11, EML4, EPHX1, ETAA1, ETNK2, EXOC6B, FBXO28, GALM, GALNT2, GUK1, HNRNPLL, ITPKB, LBR, LYST, MALL, MAP3K21, MBOAT2, MEIS1, MRPS5, NPHP1, NT5DC4, NVL, OSR1, PARP1, PDIA6, PLEKHA6, PPFIA4, PSEN2, PYCR2, RALB, REN, RHOB, RPS27A, SCCPDH, SDE2, SFXN5, SNAP47, SNRNP200, SNRPG, SOX13, SRP9, TEX261, THNSL2, TMEM177, TPRKB, TTC13, VPS54, WDPCP, WNT9A, ZNF514

Column: crc-23-0493_supplementary_table_5_suppst5.pdf-218-Unnamed_0; crc-23-0493_supplementary_table_5_suppst5.pdf-219-Unnamed_0
Genes (65): ABCA12, ACKR2, ACKR3, AFF3, AMMECR1L, ANKMY1, CCDC150, CDCA7, CNOT9, COPS7B, CPO, CSRNP1, CTDSP1, DIS3L2, DLX1, DYNC1LI1, EAF1, ESPNL, FAHD2B, FAM171B, FANCD2, FBLN7, GALNT13, GASK1A, GMPPA, GPR17, GRIP2, GULP1, HES6, HSPD1, ITGA9, KANSL1L, LIPT1, LNPK, LYG1, METTL21A, NBEAL1, NYAP2, OSBPL10, PHOSPHO2, PKP4, POLR2D, POMGNT2, PTH2R, RAB5A, RABL2A, RBMS3, RETREG2, RHBDD1, SCN1A, SCRN3, SLC20A1, SLC25A38, SPAG16, SPOPL, STK11IP, SUMF1, TAMM41, THSD7B, TRPM8, UBR3, UBXN4, VGLL4, ZC3H8, ZNF385B

Column: crc-23-0493_supplementary_table_5_suppst5.pdf-220-Unnamed_0; crc-23-0493_supplementary_table_5_suppst5.pdf-221-Unnamed_0
Genes (66): ABHD10, ADPRH, AGTR1, ALDH1L1, AMT, ARL6IP5, ATG3, ATP10D, BOC, CAND2, CENPC, COL8A1, CORIN, CTDSPL, DCAF1, DGKQ, EAF2, EIF2A, EIF2B5, ENOPH1, FAM86B2, FIP1L1, GOLGA4, IGSF11, IL17RD, ILDR1, IQSEC1, LIMD1, LPP, LRIG1, LYAR, MANF, MED12L, MUC4, MYH15, NCEH1, NFKBIZ, NR1I2, NXPE3, OCIAD2, OSBPL11, PHLDB2, PLA1A, PLAC8, PTPRG, RABL3, RPL32, RUBCN, SCD5, SHQ1, SLC10A4, SLC10A6, SLC22A14, SLC25A26, SLIT2, SRPRB, STAC, STXBP5L, TCTA, TM4SF19, TMEM108, TMEM44, TMF1, TRPC1, UBA3, UCN2

Column: crc-23-0493_supplementary_table_5_suppst5.pdf-222-Unnamed_0; crc-23-0493_supplementary_table_5_suppst5.pdf-223-Unnamed_0
Genes (65): ADAMTS16, AFG2A, ANK2, ANKRD31, ARHGAP26, ATG12, BDP1, BTF3, C1QTNF2, CAMK2D, CBR4, CCNA2, CDH18, CISD2, COMMD10, CYP4V2, DDIT4L, DDX46, FBXL17, FBXO38, FEM1C, G3BP1, GIN1, GTF2H2, HAPLN1, IQGAP2, KLHL8, LHFPL2, MEGF10, METTL14, MYO10, N4BP3, NAF1, NDUFS6, NHP2, NKD2, OSMR, OTULINL, PAM, PCYOX1L, PDGFC, PIK3R1, PLK2, PPIP5K2, RASA1, RNF145, ROPN1L, RPL37, RPS3A, SETD7, SKP2, SLC25A48, SLC30A5, SPATA9, SRD5A1, SSBP2, TBCK, TIFA, TNFAIP8, TNIP1, TRMT10A, TSLP, USP53, YIPF5, ZNF300

Column: crc-23-0493_supplementary_table_5_suppst5.pdf-224-Unnamed_0; crc-23-0493_supplementary_table_5_suppst5.pdf-225-Unnamed_0
Genes (66): ABRACL, ABT1, AIG1, ANO7, ARHGAP18, BOD1, CDKAL1, CLVS2, CRIP3, CYP39A1, DCDC2, DCPH1, DOK3, DRC5, DYNLT1, FAM193B, FAM50B, FARS2, FAXC, FGD2, GABRR1, GFOD1, GFRA3, GNA12, H2BC1, HIGD2A, IRAK1BP1, KLHL3, LGSN, LRRTM2, MLIP, MMS22L, MMUT, MTFR2, MYLK4, NFKBIE, PHIP, PLA2G7, PM20D2, PNLDC1, PNRC1, PPP1R18, PRIM2, PSD2, RARS2, RASGEF1C, RMND5B, RNF217, RNF44, RPL7L1, SHPRH, SLC18B1, SLC2A12, TBC1D32, TBC1D7, TENM2, TIAM2, TMEM181, TNFRSF21, TPBG, TRIM41, TRIM7, VWDE, WTAP, ZMAT2, ZMYM4

Column: crc-23-0493_supplementary_table_5_suppst5.pdf-226-Unnamed_0; crc-23-0493_supplementary_table_5_suppst5.pdf-227-Unnamed_0
Genes (64): AGBL3, ATXN7L1, CASK, CCDC120, CCNB3, CCT6A, CCZ1B, CDCA5, CHLSN, CHST7, CLTRN, CREB5, DENND2A, EBP, EGFR, EPHA1, GCNA, GIGYF1, HDAC8, IGFBP1, IGFBP3, IL2RG, INTS15, ITGB1BP2, KDM6A, KRABD4, LANCL3, LUC7L2, MDH2, MEPCE, MSN, NCAPG2, NDUFB11, NIPSNAP2, NLGN4X, NOM1, NONO, OGT, POMZP3, PSPH, PURB, RAB19, RBAK, SDK1, SH3KBP1, SHROOM2, SLC12A9, SLC16A2, SNX12, SSC4D, TAF1, TLK2, TMEM140, TMEM168, TMEM209, TMEM47, TRAPPC14, TRIM4, ZAN, ZC3HAV1L, ZMYM3, ZNF182, ZNF41, ZNF92

Column: crc-23-0493_supplementary_table_5_suppst5.pdf-228-Unnamed_0; crc-23-0493_supplementary_table_5_suppst5.pdf-229-Unnamed_0
Genes (66): ADHFE1, AK3, ARHGAP39, ATP6V0D2, ATP6V1B2, BIN3, CCDC25, CETN2, CHMP7, CRH, DIAPH2, DOCK11, DOCK5, EBAG9, EIF3H, ERLIN2, FBXO25, GINS4, GNRH1, GOLGA7, GSDMC, HAUS6, HMBOX1, HTR2C, IGSF1, LACTB2, LRP12, MAGEA4, MAL2, MCPH1, MFHAS1, MRPS28, MTDH, NAPRT, NDUFB9, NFIB, NSD3, NSDHL, PLIN2, PLPBP, PLPP5, POLR2K, PRPS1, PXDNL, RADX, RBMX, RGS20, RPL10, RPL7, SACK1A, SLC25A37, SLC26A7, SLC39A4, SNTG1, STAR, SYBU, TACC1, TATDN1, TERF1, TRIM55, UHRF2, UTP23, VLDLR, ZNF185, ZNF7, ZNF711

Column: crc-23-0493_supplementary_table_5_suppst5.pdf-230-Unnamed_0; crc-23-0493_supplementary_table_5_suppst5.pdf-231-Unnamed_0
Genes (67): ALAD, ANKRD30A, AOPEP, ASB6, ASTN2, AUH, C9orf72, CACNA1B, CDKN2A, CDKN2B, CEP78, CIZ1, COMMD3, DPH7, FBXO10, GBGT1, GPR107, GSN, GTF3C5, HMCN2, IDNK, INIP, INPP5E, LCN2, LRSAM1, MED22, MIGA2, MINDY3, MRRF, MSRB2, NACC2, NOTCH1, NR6A1, NRBF2, NTMT1, PARD3, PAXX, PDSS1, POLE3, POLR3A, PROSER2, PTGES, PTGES2, REXO4, RPL7A, RSU1, SEC16A, SH3GLB2, SHC3, SIGMAR1, SLC25A25, SLC71A2, SNX30, ST8SIA6, STOM, SURF1, SURF2, SURF4, SURF6, TMEM236, UGCG, USP6NL, WDR31, ZCCHC7, ZEB1, ZNF462, ZNG1E

Column: crc-23-0493_supplementary_table_5_suppst5.pdf-232-Unnamed_0; crc-23-0493_supplementary_table_5_suppst5.pdf-233-Unnamed_0
Genes (67): ADAM12, ADD3, ADIRF, ADM, ANKRD1, APIP, ARFGAP2, BTBD10, CAMK2G, CAPN5, CCDC81, CCDC82, CELF1, CNNM2, CNOT12, CSTPP1, DGKZ, DNAJB12, EIF3M, EIF4EBP2, ENDOD1, FRA10AC1, FUOM, GAS2, GLUD1, GLYAT, GSTO1, HERC4, HIKESHI, HSD17B12, HTR7, IMMP1L, INTS4, ITPRIP, LIN7C, LRMDA, LRRC27, MKI67, MTG1, NPFFR1, PAK1, PAMR1, PAOX, PDCD11, PGAP2, PLEKHS1, PPRC1, PTPRJ, RGS10, RPP30, RPS3, SAA4, SERPING1, SERPINH1, SESN3, SLC43A1, SLC5A12, SSRP1, SYT8, TAF5, TCF7L2, TENM4, TTC12, TUT1, ZC3H12C, ZNF214, ZNF215

Column: crc-23-0493_supplementary_table_5_suppst5.pdf-234-Unnamed_0; crc-23-0493_supplementary_table_5_suppst5.pdf-235-Unnamed_0
Genes (65): AASDHPPT, ALDOA, ATM, B3GAT3, C11orf52, C20orf144, CABLES2, CCDC15, CDC42EP2, CHEK1, CNBD2, COMMD7, CPSF7, DOC2A, DRD2, DSN1, EI24, EML3, ESAM, FADS1, FAU, FERMT3, FEZ1, GLB1L2, GRIK4, HIRIP3, HMGA2, HYOU1, INCENP, JPH2, KAT14, KIAA1755, KIRREL3, LAMTOR1, LSM14B, LTO1, MPZL2, MRPL49, MTA2, MTCL2, NCAM1, NPAT, NUDT22, P4HA3, PLCB3, PLCH2, PPP4C, ROM1, SCN2B, SIDT2, SLX4IP, SPATA25, ST14, TAGLN, TAOK2, TBX6, TKFC, TLCD3B, TM7SF2, TMEM138, TMEM219, TMEM25, TRPT1, VPS51, YTHDF1

Column: crc-23-0493_supplementary_table_5_suppst5.pdf-236-Unnamed_0; crc-23-0493_supplementary_table_5_suppst5.pdf-237-Unnamed_0
Genes (64): ABCB9, ADGRL3, ARID5B, ATPSCKMT, CACNA1C, CCDC102B, CCT5, CD226, CDH8, CIMIP5, CLEC1A, CNDP1, CNKSR2, CNTN5, CRIM1, CTF1, CWC15, DCUN1D2, DHX37, DIXDC1, DLAT, DLG2, DOCK1, ENKUR, FOXO1, FREM2, FSIP1, GPM6A, GPR158, HNMT, IL18, ITGB1, ITPR1, KIAA1328, LATS2, LYPD1, LYPD6B, MIA2, MPP7, MTMR12, NKAPD1, NOCT, PDCD4, PIH1D2, PIP4K2A, POU2AF2, PPP1R1C, PRSS23, PRSS53, PTS, RGS18, RILPL2, SAP18, SEC24D, SLC7A11, SLC9D1, TEX12, TIMM8B, TIRAP, TKTL2, TMEM218, UBC, VEGFC, WDR17

Column: crc-23-0493_supplementary_table_5_suppst5.pdf-238-Unnamed_0; crc-23-0493_supplementary_table_5_suppst5.pdf-239-Unnamed_0
Genes (66): ABTB3, ACAD8, ADAM8, ADAMTS12, AKAP6, ANK3, ANKAR, ANKRD50, ANO4, C4orf33, CCDC3, CDC123, CSNK1G3, DIP2C, DLG5, DPYSL4, EIF4E, EPS8, EXT2, FAM177A1, FER, FHIP2A, FRMD4A, GXYLT1, IPMK, KCNA6, KCTD14, KIN, MAGI1, MAT1A, MBIP, ME3, MIPOL1, MMAA, NCAPD3, NDUFC2, NEK7, NGLY1, NOPCHAP1, NPAS3, NR3C2, NUBPL, OXSM, PIGF, PLBD2, QDPR, QTRT2, RAD9B, SCLT1, SLC2A13, SRFBP1, TEX30, TEX9, THRB, THYN1, TMEM18, TMEM263, TMEM86A, TWF1, UBE3B, UEVLD, UPF2, VIPAS39, VPS26B, VTI1A, ZNF827

Column: crc-23-0493_supplementary_table_5_suppst5.pdf-240-Unnamed_0; crc-23-0493_supplementary_table_5_suppst5.pdf-241-Unnamed_0
Genes (65): ACSL1, ADAM17, AMN1, AP1S3, ARK2N, ARL14EP, ASAP2, ASTN1, ATP5F1A, BAG3, BEND6, BICD1, CACUL1, CCDC122, CCDC74B, CCL28, CENPU, CPAP, DST, EPG5, FAM168B, FBXO4, FLI1, GEMIN6, GFRA1, GPATCH11, GRID2, GUF1, HAUS1, HSPB8, INPP1, KCNE4, KCNK13, MCHR2, MFSD6, MGAT5, MZT2B, NBAS, OBI1, PABPC3, PARP8, PDE3B, PDK1, POU4F1, PSTPIP2, PTPN14, RABGAP1L, RBM46, RNF144A, SACS, SAV1, SCHIP1, SETBP1, SLC25A4, SPC25, TCF7L1, TDO2, TGOLN2, TIAL1, TLCD4, TMEM178A, TMEM267, TMEM45B, TUBA3E, WWC2

Column: crc-23-0493_supplementary_table_5_suppst5.pdf-242-Unnamed_0; crc-23-0493_supplementary_table_5_suppst5.pdf-243-Unnamed_0
Genes (66): ANKRD22, ATG10, CAMK4, CATSPER3, CCDC50, CCNO, CNTNAP4, CWF19L2, DCLRE1C, DDX4, DNAI4, FAM151B, FARP1, GGPS1, GJA1, GPD1L, GPR180, GRM1, GUCY1A2, HHEX, HNRNPDL, HOMER1, IFIT5, IGSF10, JMY, LMNTD1, MARVELD2, MBNL1, MED21, NADK2, NMT2, PAN3, PANK1, PELO, PFKM, PLEKHH2, PLOD2, POC5, PRDM8, PTPRK, RAB3C, RAD17, RASGRP3, RPP38, SAR1B, SLC16A12, SLC30A6, SPARCL1, SPEF2, SPOCK1, STK32B, SUV39H2, TADA1, TMEM123, TRIM36, UHMK1, USP12, UTRN, XRCC4, ZFP36L2, ZNF117, ZNF256, ZNF547, ZNF773, ZNF776, ZNF837

Column: crc-23-0493_supplementary_table_5_suppst5.pdf-244-Unnamed_0; crc-23-0493_supplementary_table_5_suppst5.pdf-245-Unnamed_0
Genes (66): ACOXL, ADGRA3, ADGRF1, ADGRF4, ADPRHL1, AHCTF1, ANAPC1, ASAP1, BANK1, BCL2L11, BMP6, CARHSP1, CAST, CCDC148, CD96, CDYL, CENPH, CETN3, CFDP1, CLGN, CMTM7, CNKSR3, CWC27, CYRIB, DAB2, FBXL2, FRMD1, GTF2E1, HNRNPU, ING1, INO80C, LGI2, LPCAT1, LURAP1L, LYSET, MERTK, MR1, NMRAL1, NR4A2, OR14K1, PLA2R1, PLEKHG4B, PTPRR, RANBP2, RASSF3, RBMS1, RGPD3, RMND5A, RPIA, SCOC, SLC25A27, SMARCA5, SPMIP4, SREK1IP1, SRP19, SYCP2L, TEKT5, TEX29, TGIF2LX, TMEM87B, TRAPPC8, TXNDC11, UBALD1, UBP1, ZDHHC7, ZIC1

Column: crc-23-0493_supplementary_table_5_suppst5.pdf-246-Unnamed_0; crc-23-0493_supplementary_table_5_suppst5.pdf-247-Unnamed_0
Genes (67): ABCA10, ABCA5, ABCA6, ABCA9, ABI3BP, AK5, ANGPT1, ANKFN1, ANKH, ANKRD29, CABYR, CACNA2D1, CC2D1B, CDH12, CEBPG, CERS3, CHD1, CLMB, CMIP, DDAH1, DGKE, DISP1, ENAH, FAM167A, FBXO36, FYRD1, GDPD1, HS2ST1, IMPACT, JAZF1, KCNJ16, KCTD15, LGI4, LONRF1, LRRK1, MCOLN2, MIA3, MSI2, NEIL2, NRGN, NUS1, OBSCN, OTULIN, PANX3, PGCKA1, PID1, PITPNC1, PPP1R3A, PPP2R5E, PRKCA, RETREG1, ROBO3, ROBO4, SDHAF4, SEMA3D, SLC5A10, SREK1, TBCEL, THY1, TNIK, TOMM70, TRIM11, TRIP12, UBASH3B, UCHL1, ZNF599, ZUP1

Column: crc-23-0493_supplementary_table_5_suppst5.pdf-248-Unnamed_0; crc-23-0493_supplementary_table_5_suppst5.pdf-249-Unnamed_0
Genes (62): ACSS1, ADAMTS1, ADAMTS5, AK9, ANKRD40, APCDD1, APOOL, ASZ1, ATP5MC3, ATP5PF, BTG3, BUB3, C21orf91, CA10, CCDC174, CCSAP, CFAP210, CNTNAP3B, CXADR, CXXC1, CYP2U1, DIPK1A, DPH3, ELOC, EME1, EPHB1, FBXL18, FGD5, FLCN, GABPA, GBP5, GPR26, JAM2, KLF10, L3MBTL4, LY96, MPPE1, MRPL39, NCAM2, OXNAD1, PDE1C, PDLIM3, PIEZO2, PLCL2, PPP4R1, PROM2, PSMA8, PTPRN2, RAB6B, RABGEF1, SH3RF1, SKA1, SLFN13, SORBS2, SRSF12, TMPRSS15, TSEN2, USP43, VOPP1, WNT7A, XPC, ZNF18

Column: crc-23-0493_supplementary_table_5_suppst5.pdf-250-Unnamed_0; crc-23-0493_supplementary_table_5_suppst5.pdf-251-Unnamed_0
Genes (66): AGPAT5, ATP6V1C1, AZIN1, C9orf85, CATSPERT, CDK19, CNOT8, DBI, DEPTOR, ELMO1, FLACC1, FMN2, FZD7, GOLGA7B, GPR78, GRAMD2B, GRIA1, GTF3C6, HDIP1, HEATR3, HSPA13, HYCC2, KCTD18, KDM8, LARP1, LRGUK, MAGEC1, MARVELD1, MED7, MIER3, MMS19, MOV10, NIFK, NUP205, OTOA, OTUD6B, OXA1L, PDIA4, PI4K2A, PIK3AP1, PIP4P2, PPARGC1B, PPM1J, RBM45, RHOC, RNF20, RRAGA, SAMSN1, SAXO1, SETD9, SLC16A1, SLC24A2, SLC25A28, SLC26A2, SLC7A7, SPAG17, TMEM237, TRIM74, TRMT44, TTC39B, TTN, USP25, XAGE2, ZCCHC10, ZFYVE27, ZKSCAN2

Column: crc-23-0493_supplementary_table_5_suppst5.pdf-252-Unnamed_0; crc-23-0493_supplementary_table_5_suppst5.pdf-253-Unnamed_0
Genes (67): ADAMTS3, ADAMTSL3, ADK, ANKRD9, ART3, ATP5MJ, BACH1, CARNMT1, CCT8, CDK20, CFAP161, CFAP418, CFAP70, CLDN8, CLIC2, DCK, DPY19L4, DRAM2, EEF1A1, FAM161B, FBXO43, FGF18, FUT6, GNAQ, GPR61, GRIP1, HEMK2, HKDC1, KCNMA1, KIF5A, MAGEA8, MAP3K7CL, MCU, MIDEAS, MMP16, MTERF3, NAA11, NDUFAF6, PABIR2, PABIR3, PCDH1, PCGF6, PPP2R2B, PSD3, PTDSS1, PXYLP1, RAB39B, RAET1L, RASA2, RMND1, RPGR, RPL30, RWDD2B, SCAF4, SFR1, SFXN2, SH3RF2, SLC28A1, SUPV3L1, TDRD9, TIAM1, TMBIM4, UQCRB, USP16, VBP1, VPS37A, WHAMM

Column: crc-23-0493_supplementary_table_5_suppst5.pdf-254-Unnamed_0; crc-23-0493_supplementary_table_5_suppst5.pdf-255-Unnamed_0
Genes (65): ADGRG4, AIFM1, ATAD2, BAG4, BRPF1, BUB1B, CD109, CLDN12, CPT2, EIF4A2, EXOG, FBRS, FBXO32, FCHO2, FRRS1, FZD1, GALK2, GATAD1, GHRL, GLYATL2, HK1, KAT6B, LRP8, MALSU1, MAPK13, MED19, MMP14, NECAP2, NMNAT2, NPTN, NRG1, NSMCE2, NTAN1, NTAQ1, ODR4, PAXIP1, PDE6D, PHF6, PHKG2, PRR14, RAB11FIP1, RBPMS, RPUSD3, SAMD8, SASS6, SEC13, SLC6A1, SLC71A1, SMG1, SSBP3, STEAP2, SUSD3, SYN2, TATDN2, TBC1D31, TIMP4, TMEM171, TYSND1, UBE2L6, UTP14A, VPS8, ZDHHC5, ZFAND3, ZFYVE9, ZNF689

Column: crc-23-0493_supplementary_table_5_suppst5.pdf-256-Unnamed_0; crc-23-0493_supplementary_table_5_suppst5.pdf-257-Unnamed_0
Genes (65): AASDH, AFAP1L1, AGAP1, ANKRD61, AP3S2, APPL1, BRAF, C12orf43, C2CD2, C9orf43, CABP1, CACNA1D, CACNA2D3, CCNB2, CFAP107, DDX19B, DGKI, DHRS1, DHRS4, DRC1, DYRK1A, ERG, ETS2, FAM81A, FCSK, FMNL2, GAREM2, HYDIN, KCNJ15, KCNJ6, KIT, KRTCAP3, LCA5L, LDLRAP1, MX1, MYO1E, PANK4, PEX10, PRXL2B, PSMG3, RAB28, RADIL, RER1, RNF111, SKI, SLC35B2, SLC37A3, SLC38A10, SNX22, SPPL3, ST3GAL2, SVOPL, TAB3, TMED6, TMEM164, TMEM268, TNFRSF14, TSC22D3, TSPAN18, UBN2, VPS26C, WDR19, WIPI2, ZNF19, ZNF618

Column: crc-23-0493_supplementary_table_5_suppst5.pdf-258-Unnamed_0; crc-23-0493_supplementary_table_5_suppst5.pdf-259-Unnamed_0
Genes (65): ABHD3, AHCYL2, AUTS2, B4GALT5, BABAM2, CATIP, CD1D, CDC25C, CFAP251, CNNM4, CNOT11, CPA2, CUL4B, DNAH3, DUSP2, DYNC1I1, DZIP1L, EIF5B, ESYT3, EXTL1, EYA3, FAIM, FANCC, GALNT14, GDPD5, GPR153, GPRASP2, GRHL3, H2BC5, H4C8, HPD, KCNB1, MITD1, MRAS, MRPL17, NCK1, NLRP14, PAFAH2, PFKFB1, POM121L2, PPP1R15B, PPP1R9A, PRXL2C, PTPDC1, RHBDL2, RHPN1, RIBC1, RNF207, SHROOM4, SLC13A3, SLC30A2, SPATA2, TENT5B, TMED4, TMSB15A, TMSB15B, TPRG1L, TSPAN33, TSR2, UBXN11, WASF2, XDH, XKR8, ZC3H18, ZFAND2B

Column: crc-23-0493_supplementary_table_5_suppst5.pdf-260-Unnamed_0; crc-23-0493_supplementary_table_5_suppst5.pdf-261-Unnamed_0
Genes (66): ADAMTS4, ALG8, ATP5MC1, B4GALT3, CACHD1, CBR1, CCAR2, CCDC24, CDA, CDC42SE2, CFAP298, CIART, COPG2, CSRP1, DEDD, DMTN, DONSON, DUSP23, EDA, ELK4, EMSY, EPB41, F11R, FBXW5, FCER1G, FHIP2B, GART, GPAT4, HOXB13, IFNAR2, IFNGR2, IGF2BP1, ITLN2, LAD1, MIS18A, MPZ, MRPL10, NBL1, NDUFS2, NIT1, NPM2, PAGE5, PAXBP1, PINK1, PKD1L1, PLA2G2F, RAPGEF6, RCAN1, RNF166, RUNX1, SLAMF8, SLC45A3, SLC5A11, SNF8, SON, SPATA2L, STC1, SV2A, SYNJ1, TAGLN2, TOMM40L, UBE2Z, USF1, VWA5B1, ZNF276, ZSCAN12
